Source: Rummagene, which extracts columns of genes from supplementary tables. Genes are given as human symbols even where the study used another organism, and not in the table's order.

Genes (44): CDK1, PPARA, ERBB2, HIF1A, CASP3, NR3C1, CCND1, MAPK14, BIRC5, CAV1, NFKBIA, PRKCB, MTOR, HSP90AA1, TP53, NOS2, CCNA2, BCL2, RB1, VEGFA, CXCL8, RXRB, EGF, AR, RUNX2, STAT1, PRKCA, CASP8, TNF, MDM2, MAPK3, FOS, NCOA1, RXRA, EGFR, AKT1, ESR1, CDKN1A, RELA, NCOA2, PPARG, MAPK1, MYC, IL1B
Column: DataSheet_2.xlsx-score2-name; fonc-12-1013052.nxml--name
Caption: Click here for additional data file

Genes (194): CASP3, AHR, PPARD, CASP7, ACACA, RELA, ADH1C, IFNG, MDM2, VEGFA, PRKCB, ERBB3, CDK4, RUNX2, SPP1, CDK2, IGF2, CASP8, MMP2, EIF6, THBD, E2F2, KDR, CES1, ESR2, NOS3, CHEK2, AKT1, DCAF5, SELE, CXCL8, PTGES, IRF1, NFKBIA, NOS2, HK2, ATP5F1B, MAOA, PLAU, PYGM, TYR, HMGCR, DUOX2, NCOA1, GSR, HIF1A, PSMD3, CYP1A1, NCF1, MAPK14, DPEP1, AHSA1, FASN, CYP1A2, CAV1, CAT, DPP4, MCL1, HSPA5, E2F1, CA2, ABCC2, MAP2, RB1, TOP2A, ABCC1, CYP19A1, VCAM1, XIAP, ALOX5, HSP90AA1, ODC1, PTGS1, BIRC5, HSD3B2, PLAT, IL2RA, AR, APP, GSTM2, NQO1, MMP9, MYC, BCL2, MPO, RXRB, INSRR, AKR1B1, PON1, TNF, HSPB1, CXCL10, ICAM1, PGR, HAS2, CYP3A4, MAOB, PTGER3, CD40LG, CHUK, SLC6A2, RASSF1, NCOA2, CXCL2, IL1A, MAPK3, ERBB2, CCNB1, BAX, PPARA, NFE2L2, CXCL11, CDK1, PTGS2, SERPINE1, MAPK1, IL10RA, ADRA2A, FOS, IL6R, CHRM3, EGF, MMP1, ADRB1, PRSS1, CTSD, BCL2L1, LDLR, IL4R, GSTM1, CCND1, TP53, TOP1, ACHE, ADIPOR1, IGFBP3, STAT1, COL1A1, SLC6A3, HTR3A, CD44, CLDN4, SLC2A4, MET, OPRM1, UGT1A1, EGFR, GJA1, SULT1E1, DIO1, NUF2, SREBF1, POR, PARP1, ABCG2, NR3C2, AKR1C1, CCL2, F3, HSF1, SOAT2, IL1B, SOD1, GSTP1, GSK3B, RAF1, CHEK1, KCNH2, APOB, HPSE, NR3C1, LTA4H, RUNX1T1, CASP9, PPARG, COL3A1, ADRB2, NR1I2, PRKCA, PCNA, RXRA, HMOX1, CCNA2, ELK1, ADRA1A, BAD, MMP3, MTTP, CDKN1A, MTOR, ESR1, GOT1, CYP1B1, NR1I3
Column: DataSheet_2.xlsx-survival-gene
Caption: Click here for additional data file

Paper: PMC9676978
